Paper: PMC11176741
Gene lists read by software from the paper's tables and supplementary files (Rummagene). Names were converted to human gene symbols, whatever the organism studied; row order is not kept.

Column: MCO2-5-e612-s001.docx-1-gene_symbol
Genes (18): ENO1 KRT5 COL6A1 KRT6B PARD3 COL1A1 GJA1 S100A9 KRT17 H1-2 NCAPD2 FTL KRT6A H1-3 H4C8 COL3A1 KRT14 H2AC16
